Source: Rummagene, which extracts columns of genes from supplementary tables. Genes are given as human symbols even where the study used another organism, and not in the table's order.

Genes (21): KCNN3, HCN3, NPPA, TRPC6, HCN1, KCNK6, TRPC1, KCNK2, HCN4, ITPR3, ITPR1, NPPB, ATP2A2, TRPC3, KCNK1, RYR3, ITPR2, ABCC8, RYR2, SLC8A1, HCN2
Column: JDR2018-8454078.nxml--Proteins

Paper: PMC6139199
